Source: Rummagene, which extracts columns of genes from supplementary tables. Genes are given as human symbols even where the study used another organism, and not in the table's order.

Genes (16): BRAF CD58 CRLF2 EP300 FOXP1 H1-3 IKZF3 KIT MALT1 NOTCH1 PDSS2 PTEN RPS15 SOCS1 SWAP70 TRAF3
Column: 41467_2018_8263_MOESM1_ESM.docx-1-ABL1
Caption: activation loop mutations were detected in FLT3-ITD patients after crenolanib treatment as determined from **1**  Supplementary Information

Genes (16): BRCC3 CD70 CSF1R ETNK1 FYN H1-4 IL7R KLHL6 MAP2K1 NOTCH2 PHF6 PTPN1 RPS2 SPRY4 TBL1XR1 TYW1
Column: 41467_2018_8263_MOESM1_ESM.docx-1-ARID1A
Caption: activation loop mutations were detected in FLT3-ITD patients after crenolanib treatment as determined from **1**  Supplementary Information

Genes (16): BTG1 CD79A CSF3R ETV6 GATA1 H3C2 INTS12 KMT2A MAP3K14 NPM1 PIK3CA PTPN11 RUNX1 SRSF2 TCF3 U2AF1
Column: 41467_2018_8263_MOESM1_ESM.docx-1-ASXL1
Caption: activation loop mutations were detected in FLT3-ITD patients after crenolanib treatment as determined from **1**  Supplementary Information

Genes (16): BTG2 CD79B CTCF EZH2 GATA2 HLA-A IRF4 KMT2C MED12 NRAS POT1 RAD21 SETBP1 STAG1 TET1 U2AF2
Column: 41467_2018_8263_MOESM1_ESM.docx-1-ASXL2
Caption: activation loop mutations were detected in FLT3-ITD patients after crenolanib treatment as determined from **1**  Supplementary Information

Genes (16): CARD11 CDKN2A CUX1 EZR GATA3 ID3 IRF8 KMT2D MEF2B NTRK2 POU2AF1 RAD21L1 SF3A1 STAG2 TET2 UBR5
Column: 41467_2018_8263_MOESM1_ESM.docx-1-BCL10
Caption: activation loop mutations were detected in FLT3-ITD patients after crenolanib treatment as determined from **1**  Supplementary Information

Genes (16): CBFB CDC50A CDKN2B DDX3X GNA13 IDH1 JAK1 KRAS MPL NTRK3 POU2F2 RBBP4 SF3B1 STAT3 TENT5C WT1
Column: 41467_2018_8263_MOESM1_ESM.docx-1-BCL11B
Caption: activation loop mutations were detected in FLT3-ITD patients after crenolanib treatment as determined from **1**  Supplementary Information

Genes (16): CBL CEBPA DIS3 FAS GNAS IDH2 JAK2 LEF1 MXRA5 P2RY8 PPM1D RHOA SGK1 STAT5A TNF XBP1
Column: 41467_2018_8263_MOESM1_ESM.docx-1-BCL6
Caption: activation loop mutations were detected in FLT3-ITD patients after crenolanib treatment as determined from **1**  Supplementary Information

Genes (16): CBLB CHD2 DNMT3A FBXO11 GNB1 IKBKB JAK3 LRRK2 MYD88 PRDM1 RIT1 SH2B3 STAT5B TENT4B TNFAIP3 XPO1
Column: 41467_2018_8263_MOESM1_ESM.docx-1-BCOR
Caption: activation loop mutations were detected in FLT3-ITD patients after crenolanib treatment as determined from **1**  Supplementary Information

Genes (16): CCND2 CNOT3 EBF1 FBXW7 H1-5 IKZF1 JARID2 LTB NF1 PAX5 PRPF40B RPL10 SMC1A STAT6 TNFRSF14 ZNF471
Column: 41467_2018_8263_MOESM1_ESM.docx-1-BCORL1
Caption: activation loop mutations were detected in FLT3-ITD patients after crenolanib treatment as determined from **1**  Supplementary Information

Genes (16): CCND3 CREBBP EED FLT3 H1-2 IKZF2 KDM6A LUC7L2 NFE2 PDS5B PRPF8 RPL5 SMC3 SUZ12 TP53 ZRSR2
Column: 41467_2018_8263_MOESM1_ESM.docx-1-BIRC3
Caption: activation loop mutations were detected in FLT3-ITD patients after crenolanib treatment as determined from **1**  Supplementary Information

Genes (22): ASXL1 BCOR CBL CEBPA CSF3R DNMT3A IDH1 IDH2 JAK3 KRAS NPM1 NRAS PHF6 PPM1D PTPN11 RUNX1 SETBP1 SF3B1 SRSF2 STAG2 U2AF1 WT1
Column: 41467_2018_8263_MOESM1_ESM.docx-3-Gene; 41467_2018_8263_MOESM1_ESM.docx-4-Gene
Caption: activation loop mutations were detected in FLT3-ITD patients after crenolanib treatment as determined from **1**  Supplementary Information

Genes (42): ABL1 ARID1A ASXL1 ASXL2 BCL10 BCOR BCORL1 CBFB CBL CCND3 CEBPA CSF3R DNMT3A EP300 FLT3 GATA2 GATA3 IDH1 IDH2 IKZF1 IRF8 JAK3 KRAS NF1 NPM1 NRAS NTRK3 PHF6 PPM1D PTPN11 RAD21L1 RUNX1 SETBP1 SF3B1 SMC1A SRSF2 STAG2 TET1 TET2 TP53 U2AF1 WT1
Column: 41467_2018_8263_MOESM5_ESM.xlsx-Supplementary_Data_2-Unnamed_1
Caption: mutations were acquired during treatment by sequencing available patient samples obtained after at least **2**  Supplementary Data 2

Paper: PMC6335421
